Paper: PMC12380598 (part 1 of 2)
Source: Rummagene, which extracts columns of genes from supplementary tables. Genes are given as human symbols even where the study used another organism, and not in the table's order.

Column: 41375_2025_2683_MOESM1_ESM.pdf-159-LPCAT3
Genes (16): CD163L1, C3AR1, SLC2A14, SLC2A3, FOXJ2, C1R, NECAP1, C1S, RIMKLB, C1RL, CD163, CLEC4E, CLEC4A, PEX5, CLEC4D, CLSTN3

Column: 41375_2025_2683_MOESM1_ESM.pdf-161-CLEC4E
Genes (8): YBX3, HEBP1, ATF7IP, LRP6, CREBL2, M6PR, WBP11, CDKN1B

Column: 41375_2025_2683_MOESM1_ESM.pdf-162-PARP11_CCND2
Genes (24): PHB2, FERRY3, USP5, COPS7A, LRP6, EMG1, C1R, CD27, CLSTN3, LTBR, CHD4, ETV6, ATN1, NDUFA9, CREBL2, GPR19, TAPBPL, C12orf57, PEX5, TPI1, LRRC23, TNFRSF1A, NCAPD2, LPCAT3

Column: 41375_2025_2683_MOESM1_ESM.pdf-162-Unnamed_2
Genes (21): TAB2, LATS1, AKAP12, MED23, NHSL1, ZC3H12D, CCDC28A, SYNE1, PPIL4, ABRACL, IFNGR1, TXLNB, STX7, PCMT1, RPS12, PLEKHG1, HEBP2, VTA1, NUP43, SUMO4, UST

Column: 41375_2025_2683_MOESM1_ESM.pdf-164-FAM120AOS
Genes (5): FANCC, ERCC6L2, FAM120A, HABP4, ZNF367

Column: 41375_2025_2683_MOESM2_ESM.xlsx-SuppTable3_SNV_InDel-Unnamed_8
Genes (535): ZAN, GPR15LG, CKAP5, NRTN, DOT1L, LACTB, CRACDL, TRIM51, DNTT, ARMCX4, MYO5B, ZNF141, PCDHB15, ANKRD36C, UFC1, REXO2, KRTAP1-1, NANOS2, PTEN, FLNA, SETBP1, KRTAP4-11, BTNL9, LCK, MUC19, NRSN1, TOX, GOLPH3, ABHD17A, USH2A, AHNAK2, ARHGAP30, ARFGAP2, CHD1L, PRSS57, UGT2B7, KRT6B, CPS1, TRPS1, PNMA1, CEL, ECE1, VPS54, APPBP2, PDGFRB, ERF, PRAMEF12, TYRO3, DPYS, CBX6, GNB4, RHOBTB2, DMBX1, RPL21, PAWR, FRAS1, CACNA1E, ADPGK, PRR14L, TRIM62, TAS2R46, PCK1, TRPA1, DMBT1, SERPINA1, CYP2F1, FMO2, WHRN, ANKRD30BL, CNTNAP3, FOCAD, USP26, MUC16, OR51E1, LGI2, MTMR7, FAM120C, MID1, SLC24A5, PRPS1, STAT6, NELL1, CSMD3, ADAMTS20, PGBD1, SCN10A, CHD7, CHAF1A, DNAI1, TMEM132B, GRIP1, TLR3, TTC27, DOCK1, CPOX, PABPC3, TTN, ATM, KIDINS220, SLC29A1, POR, STC1, FBXO7, MROH9, TLN1, GLB1L3, ANKRD39, DNAH8, PCSK5, DHX30, ADAMTSL2, RPA1, VCAM1, STK32A, NSD2, COL6A1, SYN3, PDZD7, EFNA3, KRT7, STX11, ZNF808, MIA3, PPP4R3B, NPHP1, GABRG3, PREX1, RIMBP2, SPINK5, LMBRD1, ZC3H7B, PSMD6, PKHD1L1, SHOX, ASCL5, MEX3A, MUC17, HCN1, SNTG1, ITGBL1, VPS18, PLEKHM1, BTBD9, ITGAV, TANC2, CASS4, MAST3, ADAMTS19, CDH9, KDM4E, FZD10, ATAD2, RGPD3, FOXN3, CUBN, HECTD4, NEBL, CNTN1, PLEKHG5, LGALS3BP, PRSS1, ADAMTS12, NALF1, PSMA8, CHST9, EDNRA, ADCY7, ZNF181, SCNN1D, FRRS1, CD101, ZNF676, GINM1, YIPF7, CCT6A, RARB, CLEC4F, OR51A2, CDC25B, CFAP65, TEAD2, SGCG, COL21A1, GXYLT1, RIPOR3, UBAP1L, AQP10, AKNAD1, NCAPD3, ANXA9, RIMS1, OPA1, TLN2, GLOD5, CGB2, FUT4, KIF16B, PDE1C, BCL11B, CYP2D6, LCN1, DLG2, FZD4, EPHA3, PTPN5, PPA2, CEMIP2, ZNF729, F12, CABP7, SNX13, PPP1R21, JAKMIP3, SBF1, SREBF2, ANKRD26, GGT5, NAV3, ZNF594, TENM2, EIF2AK2, CFAP47, F5, ERP29, GCKR, ANKRD30A, NRAS, STEEP1, MTUS2, GZMH, LRRC7, ERVW-1, TAS2R31, MYH8, SPATS1, OR8J1, SPZ1, KIF3B, FCGR3A, MT-ND4, VWA3A, ZMYM2, ZNF208, ERG, FLG, TOPAZ1, CYLC2, INTS1, EOMES, KMT2C, GCK, OR13F1, GABRA5, PALD1, KRTAP10-6, OR5M8, POTEC, KCNH5, NDST4, PLEC, PLA2G7, ITLN2, FUT9, BNIP5, SLC7A13, GPR156, PRDX4, PRTG, EZH2, TRRAP, CDC27, SUSD2, SLC19A1, CFAP70, HSP90AA1, DES, DNAAF8, PAX5, SLC35G5, LRCH2, KRT72, ZNF214, REG3A, PRKAB1, POM121L2, OTUD1, PARD3B, OR11A1, SYNPO2, OR2B3, PKP4, RYR2, CELSR3, PRSS3, LOC102723407, SLC35E2B, EBF1, FOXQ1, EPB41L3, LAMB3, MUC1, NR3C2, KBTBD8, DNHD1, ENKUR, ZNF133, HCRT, TULP4, CAPN5, BAZ2B, SEC22A, TREML2, ADNP, TAS2R19, PSMG4, NCKAP5, EXPH5, PPFIA2, MAGEC3, MCAM, AQP7, TCERG1L, MAP7, CRISPLD1, HS3ST6, SSC5D, ABCF2, PRKDC, EIF3J, ZNF536, UNCX, CYP19A1, GJC2, FAM184A, GHDC, LRP2, NPAP1, LZTR1, LRRC19, SLC26A5, RFPL4A, RBM6, SET, PPP2R5D, PREP, SLC12A1, FLG2, CACNA1G, PLXNA4, NDN, UNC13A, GSTA4, ADGRG2, FSCN2, TSPOAP1, DSCAM, WDR86, KIAA0586, FHAD1, GASK1B, ABCA8, POSTN, PDGFD, MRPS18A, PRAMEF1, SYNGR2, CHRD, SLC25A5, ZNF257, EOGT, ANO8, TRERF1, ZNF852, CFAP251, PARVA, IDH2, ADAR, RSF1, TENM1, BLTP1, COG2, ZNF98, BZW1, TTC12, DNAI3, HBB, SHROOM4, OR14C36, CEP350, DCLK1, H2AC6, CRB1, FZR1, RGS20, NUF2, MYMK, C2orf42, CYP2A6, ACMSD, CACNA1D, PNPT1, MYL1, ERN1, BMX, UBE3D, SCAF1, ATP11A, ADAMTS9, KDM3B, GABRP, GPR27, IGFN1, THSD4, HLA-DQA2, IFNLR1, PLEKHD1, OR1L4, TAS2R30, SRPX, KRAS, CASKIN1, TRPC4, ANKRD30B, SLC45A4, MDC1, STAG3, GAPDH, EYA1, INSYN1, CADPS2, SAMD9L, RHPN2, TAF7L, SH3GL1, CFTR, COL22A1, ZNF17, NRXN1, ACTR8, ZNF658, DIPK1B, TDRD6, OR2T2, KLHL1, AATF, BRPF3, C1QTNF4, MGLL, LIG1, PLIN4, OR2L8, BSN, HCN4, MCTP1, ZNF226, PLCH1, KRT27, SIK2, SCN5A, ANKLE2, ARL10, ADAM32, RNASE13, TP53, DDA1, BTC, THBS1, PLCE1, VCAN, BRWD1, CYP7A1, MUC5B, MGST2, BTG1, MECOM, CDK4, CACNA1F, NPIPB5, PHLPP2, RSPH6A, NYAP2, INTS6L, LRRIQ1, HTR4, FOXA3, PCDHB13, CR1, STAG2, CACNA1A, SNX22, ITGA2, SCD, MAPK14, RETSAT, HDAC9, LRRK2, FAT3, PDZD2, PHF3, CMTM2, MTRR, LMNB1, G6PD, MT-ND1, NUP188, SNX19, CDK20, HERC2, PRR30, TECTB, ADGRB1, PGAP1, DIMT1, JPH2, HLA-F, ENOX2, DDX10, ARID5B, ADGRB3, ARFGEF3, CTDSP1, LINGO2, ZFP36L1, DTWD2, UBA2, CSHL1, FCGBP, FIZ1, KIF15, HMCN1, BCORL1, BRINP3, GUK1, SLITRK2, FAM8A1

Column: 41375_2025_2683_MOESM2_ESM.xlsx-SuppTable3_SNV_InDel-Unnamed_9
Genes (526): FHAD1, SAMD9L, SYNPO2, CAPN5, TRPA1, CYP7A1, NRTN, PRKDC, RIPOR3, LRRK2, CSHL1, KIF3B, PHF3, ANKRD30B, DNTT, IGFN1, MAST3, ADAMTS20, DLG2, CHST9, NYAP2, CUBN, OR1L4, GAPDH, NRSN1, LIG1, SLC12A1, BNIP5, ITGA2, F12, SLC29A1, RHOBTB2, OR11A1, PKP4, FZD10, LRRIQ1, RIMS1, CNTNAP3, CHAF1A, RSF1, BTG1, TTN, RFPL4A, GNB4, CNTN1, TSPOAP1, PREX1, UNC13A, KRTAP1-1, CACNA1A, AHNAK2, UFC1, CASKIN1, SNX19, KRAS, TTC27, SCN5A, ATP11A, ANKRD36C, NRAS, DPYS, CELSR3, EYA1, PTEN, HECTD4, GABRP, RSPH6A, SRPX, SET, EXPH5, PDGFRB, HCRT, CLEC4F, EPB41L3, LRRC19, STAG2, PLEKHD1, ARID5B, TECTB, NR3C2, TENM2, FAM120C, FAM8A1, MROH9, ABHD17A, PKHD1L1, SPINK5, PRSS1, OTUD1, SCD, DIPK1B, TCERG1L, POTEC, JPH2, OR51E1, MEX3A, PGAP1, LCN1, NPHP1, GABRA5, CGB2, OPA1, DOT1L, NDN, ARHGAP30, OR13F1, KCNH5, USP26, LMNB1, TYRO3, OR8J1, TDRD6, BLTP1, MUC17, PCK1, SUSD2, MTRR, RGS20, ENOX2, NCKAP5, CHRD, OR5M8, EFNA3, NELL1, CADPS2, CFAP65, SGCG, INTS1, KDM3B, CACNA1G, CYP2A6, THBS1, ARMCX4, GXYLT1, STK32A, NDST4, EFL1, G6PD, PTPN5, FOXQ1, ADAMTS12, RIMBP2, TAS2R31, DNHD1, PLEKHG5, PRSS3, VPS54, USH2A, REG3A, HMCN1, PRR14L, TLN2, CASS4, ANKRD39, ZC3H7B, UNCX, DMBX1, CFAP251, BCL11B, PARD3B, CRISPLD1, KIF15, ZNF729, ADCY7, SPZ1, HTR4, MUC1, CYP2F1, CDH9, PRTG, SHOX, TAS2R30, ZNF98, ZNF181, TP53, PLCE1, DNAH8, DDX10, TRIM51, CR1, DHX30, MYL1, ANKRD30BL, EBF1, ANKRD26, SIK2, MUC5B, ADAMTS19, HLA-DQA2, ZFP36L1, PLA2G7, GPR15LG, TRPS1, LRP2, DNAI3, JAKMIP3, MUC19, DDA1, FRAS1, FUT4, FBXO7, KRT72, BTBD9, OR2T2, MAGEC3, CRACDL, BZW1, ECE1, HDAC9, TRRAP, FOCAD, SSC5D, C4orf54, PAX5, EIF3J, NRXN1, SNX13, NANOS2, BSN, RARB, GJC2, CDK4, ANKRD30A, ERVW-1, VWA3A, EDNRA, SNX22, KRT6B, DMBT1, SEC22A, TULP4, SCAF1, CCT6A, COL6A1, SLC26A5, ANO8, ITGAV, LCK, FLG, ARFGEF3, RBM6, OR51A2, GUK1, FZD4, KRT27, STAG3, HLA-F, GABRG3, UBA2, MGST2, PPP2R5D, DNAAF8, INTS6L, MCAM, MIA3, FAT3, POM121L2, ERF, ADGRB3, ZMYM2, APPBP2, CKAP5, CSMD3, SERPINA1, HSP90AA1, EOGT, UBAP1L, FRRS1, TLN1, PRPS1, PLEKHM1, PPFIA2, ZNF808, TOPAZ1, PPA2, UBE3D, MAPK14, MYMK, HS3ST6, GOLPH3, SH3GL1, WHRN, YIPF7, SCNN1D, NSD2, MDC1, RYR2, CACNA1E, THSD4, LAMB3, LACTB, FSCN2, TRPC4, HCN1, SBF1, PCDHB13, ADGRG2, KRTAP4-11, TRIM62, F5, CABP7, CROCC2, PAWR, PLCH1, MYH8, LRRC7, TRERF1, PPP1R21, ZNF214, CRB1, ERG, ANXA9, KIDINS220, RPL21, ATAD2, VCAN, CDC27, ZAN, IFNLR1, PDGFD, CACNA1D, ADAMTSL2, ITLN2, ANKLE2, GGT5, SYNGR2, ZNF141, NUP188, COL21A1, KIAA0586, CHD1L, GPR156, CPS1, GINM1, AQP7, ZNF257, STAT6, PCDHB15, ZNF852, CFAP70, GASK1B, OR2B3, C2orf42, MID1, CEL, UGT2B7, CDC25B, BTNL9, TOX, TREML2, FCGR3A, POR, CD101, ZNF133, PNMA1, KLHL1, ADPGK, FOXA3, HERC2, PSMG4, RNASE13, MYO5B, SLC19A1, PABPC3, NAV3, NUF2, GZMH, COL22A1, PCSK5, GSTA4, PRSS57, VCAM1, ASCL5, GLOD5, H2AC6, CTDSP1, GCKR, BRPF3, PRAMEF12, PRKAB1, SLC25A5, ACMSD, GPR27, MECOM, WDR86, REXO2, ARL10, ZNF594, TTC12, ITGBL1, STX11, PDZD2, PNPT1, ZNF676, PGBD1, EZH2, PLXNA4, PRR30, ARFGAP2, RHPN2, PALD1, TMEM132B, NPIPB5, BTC, ADNP, FLNA, SLITRK2, MTUS2, BCORL1, VPS18, CHD7, PDE1C, TAS2R19, ADAMTS9, DTWD2, MCTP1, LGALS3BP, NALF1, RETSAT, PREP, GRIP1, GLB1L3, MTMR7, SETBP1, PARVA, KBTBD8, CDK20, KIF16B, NCAPD3, ABCF2, CYLC2, KRT7, EPHA3, PDZD7, NPAP1, PLIN4, DCLK1, KDM4E, ADGRB1, ZNF226, LMBRD1, SHROOM4, MGLL, FUT9, FIZ1, C1QTNF4, EIF2AK2, TEAD2, OR14C36, KMT2C, BRWD1, BMX, ADAR, PRAMEF1, PRDX4, CYP19A1, TANC2, FOXN3, GHDC, LINGO2, PSMD6, SREBF2, MRPS18A, POSTN, SLC35G5, PSMA8, CACNA1F, BAZ2B, ERP29, CBX6, SCN10A, DNAI1, AQP10, TENM1, DSCAM, INSYN1, HCN4, MAP7, ENKUR, DOCK1, CEP350, RGPD3, BRINP3, TAS2R46, ATM, LGI2, ADAM32, SLC45A4, ACTR8, ZNF208, SYN3, ZNF536, DIMT1, MUC16, EOMES, CMTM2, ABCA8, AKNAD1, CPOX, FAM184A, CEMIP2, PHLPP2, STEEP1, PLEC, ZNF17, FMO2, TAF7L, STC1, COG2, TLR3, ERN1, SNTG1, DES, CFTR, LZTR1, IDH2, HBB, SLC24A5, FZR1, LRCH2, SLC7A13, CYP2D6, KRTAP10-6, GCK, RPA1, FLG2

Column: 41375_2025_2683_MOESM2_ESM.xlsx-SuppTable4_SV-Unnamed_7
Genes (189): DICER1, ZNRF2, DHX15, PLEKHM2, MCM9, ADARB2, NCAPD3, RB1, PTGES3, MLEC, LEMD3, RIOK3, MAP2K5, DIS3L2, INO80, MAGOHB, CDH12, UBA2, TMEM156, MACO1, PAX5, PDE8A, LTO1, HMGB1, DESI1, PELI2, UHRF1, MYO3A, PRB1, SLC22A24, MPPED2, PCMTD1, RUNX1, ABCC9, NCOR1, FOCAD, BORCS5, WDR37, SLC15A5, UBE2D3, XBP1, SLC8A1, NR3C2, ZMIZ1, HOMER1, NELL1, NICN1, KIAA1958, ATF7IP, PIKFYVE, NNT, RAB44, IGSF21, AP3S1, LETM1, SNRPD1, MTAP, BCAT1, FBXW7, MED13L, SOX5, HAP1, CDKN2A, TCF4, KLF3, ZNF518A, GAL3ST1, NLGN1, ARMC2, MSN, BTRC, ARHGAP26, ADD3, ZNF565, ACP5, SIPA1L2, TARP, HLA-DRA, ARID1B, DOCK10, DMD, EBF1, FXR1, TFPI, CTCF, RCSD1, ETV6, STK38L, SCML2, CD47, TLK1, NRIP1, KANSL1, TENT2, RYR3, DENND4A, FHIT, CASK, CLEC12A, SQSTM1, CD53, ARID2, BTBD8, BCORL1, EZH2, H3C4, KCNQ5, UBE2L3, NPAT, UBR2, ANK3, OSBPL9, EML3, SIPA1L1, PRKCB, RHPN2, LRBA, STAG2, ZMYM2, VIPR2, RUBCNL, THSD4, EPB41L1, ZEB2, DDX6, PRTFDC1, PAG1, NRXN2, RNF145, STARD3NL, TOX, EMP1, ZNF536, CD200, FOXN3, SSBP2, FGFR3, GUCY2C, UPF2, RIMKLB, ARHGAP31, CCNL1, UGCG, LILRA2, CLSTN2, TBL1XR1, AGBL1, PLEKHG6, PSPC1, ADGB, PRRC2B, KAT6A, DOCK9, FLT3, MACROD2, SLC25A13, KCNQ2, TSPAN7, SCFD2, CREBBP, NSD2, TBC1D5, ATP10A, STK38, PHLDA1, RPAP3, LRRC8C, RCOR1, THUMPD1, MECOM, DEFB124, AMN1, LRRFIP2, RTF1, ATP2B4, ALDH1A1, ADAR, GNAQ, NCOA6, NRXN3, ZNF341, PAK2, HCRTR2, PDS5B, SH3GL1, SENP1, RAG1, H2BC4, SLC22A25

Column: 41375_2025_2683_MOESM2_ESM.xlsx-SuppTable4_SV-Unnamed_8
Genes (184): NRXN2, MRPS6, RCBTB2, ADGB, RIMKLB, VIPR2, STAG2, MORF4L1, ZNF778, LETM1, RCOR1, SESN1, NACA, KDM4B, SOX5, ZEB2, SRSF3, ITGBL1, TSPAN11, CD47, HLA-DRB1, SLX4IP, PAK2, MECOM, COL11A1, GHR, NSD2, SIPA1L2, HCRTR2, TBC1D32, CTCF, DDX6, CREBBP, ARID1B, NOD1, UBE2D3, PFKM, ATP10A, MAP2K5, ELF4, INIP, ZMYM2, ATM, SSBP2, RIMS2, PCMTD1, GNAQ, HAP1, MED31, PIGL, H2BC4, SMPD3, UGCG, FHIT, DESI1, DMD, DEFB124, STXBP5, CLVS2, ZCCHC7, FOCAD, TMED6, NR6A1, ATF7IP, RCSD1, CASK, EPB41, KLHL5, HPS4, TRPC4AP, MPPED2, KCNQ5, TFPI, RHPN2, VPREB1, NICN1, RBMS3, LEMD3, SPPL2A, ABHD3, AFF1, EPC2, GUCY2C, LAMC3, BTRC, ZNF341, PAX5, PRRC2B, STK38L, SQSTM1, TAFA5, THSD4, EXD1, AP3S1, POGLUT1, SLC22A25, EPB41L1, KAT6A, DHX15, RASSF3, CLMN, SCML2, BTG1, FRMD3, DIS3L2, FRMPD4, THUMPD1, NR3C2, TSC22D1, FXR1, PRKCB, FBXO10, SH3GL1, PLEKHM2, PPP1R3B, ANKRD36, FDFT1, UBR2, ZNRF2, KANSL1, ST18, TCF4, SIPA1L1, LRBA, HRK, BCORL1, GPC6, LRIF1, SLC8A1, GAL3ST1, TSPAN7, IFTAP, UBE2L3, ALDH1A1, RUNX1, FAM184A, ADD3, MSN, GABRA5, TFDP1, UHRF1, PAN3, RAB44, MACO1, ARID2, TMIE, LMX1B, NLGN1, GALNT1, TENT2, RFX3, ZMIZ1, ETV6, SNX2, PUS10, KCNQ2, DIP2C, KDM6A, GOLGA4, EMP1, GLMN, DOCK9, EML3, ANK3, ARPP21, CDH12, ATP2B4, FGFR3, PIP4K2A, PLEKHG6, TM7SF3, FBXW7, EZH2, SLC25A13, APOLD1, XPO7, ABCB11, LANCL2, PDE8A, CMTM2, CPNE7, PLAGL1, PDS5B, SLC15A5

Column: 41375_2025_2683_MOESM2_ESM.xlsx-SuppTable17_SNV_InDel_panelseq-Unnamed_8
Genes (465): HSPE1, HLA-B, ELP1, CCND3, GLE1, BSN, POLE3, INIP, EP300, EBF1, ZMYM3, MECOM, DPYD, B2M, ITPKB, STAT3, MRPS18A, SUSD2, CDC25B, PRKDC, DUSP2, ATM, AEBP2, SMARCA4, EZH2, FLNB, IDH2, GNAS, DOT1L, PLEKHG5, DNAH2, DIMT1, TAF11, ART4, PCNX2, KMT2A, CD83, MSH6, NF1, FAS, PHB2, EWSR1, IGLL5, INTS1, EGR2, UGGT2, UQCRC1, ZEB2, FOXC1, TP53, AFF1, PTPN1, PTEN, PLEKHA5, LAMA3, SPTAN1, LCAT, TLDC2, WBP11, ETV6, NT5C2, YBX1, ITGBL1, SF3B1, MUC19, H2BC5, LRRC7, GAPDH, GRHPR, CHD4, XPO1, UGT1A7, CXCR4, PPA2, MSH2, OPA1, POU2F2, UGT1A4, HIVEP1, KLHL42, TLR2, JAK1, HMCN2, CAD, HIP1, CMIP, DERA, PTPRO, FKBP5, BCL2, H1-5, NOTCH1, PDE2A, SRRD, ZC3H12A, ARID1A, UBR5, ZFP36L2, ACTB, ETS1, GNB1, CDKN2B, INO80C, TIMM13, MEF2B, PTPN6, MED13L, BCAT1, KIT, POLG, PSMD6, PTGES3, WAC, RUNX1, RYR2, MTOR, IRF8, GNAI2, TYRO3, CERS4, CDC50A, H2AJ, ASNS, MUC16, RPA1, RICTOR, FOXN3, ARPP21, SETD1B, DAZAP1, NCAPD3, ARHGEF11, BRCA2, TLN1, PMS2, NOTCH2, INPP5D, DMD, GMPPB, NR3C2, IKZF2, TNFRSF14, LRRC8C, CD70, PRPS2, FPGS, FAM184A, ERP27, KCNE1, DNTT, TAS2R30, JAK3, POT1, LARP4B, EHMT1, STAT6, PIK3CD, PAX5, WDR83, DNMT3A, NUDT15, BCL7A, DHODH, FYN, SRSF3, CDKN2A, IKBKB, EXD3, NRIP1, CXXC1, VPS18, ADNP, TRAF2, KTI12, NFKBIZ, DHX35, STAG2, TP73, XBP1, RNF20, RPS15, IL10RA, PSMG4, CREBBP, JUNB, POLR1E, NSD2, VHL, BCL11B, IL16, KLRG2, ZNF217, UNC45A, ERG, SIN3A, MAGOHB, CTCF, UGT1A3, SCAF1, ANKRD30A, ANO8, FAT4, SAG, SNRNP70, HMGB1, TENT5C, H2BC9, BTK, MAPK1, INO80, YJU2B, BRAF, NFKBIA, RCAN1, H4C16, E2F1, SIK2, H2AC17, DIP2A, ERF, KAT6A, NCOR1, PPIH, CNOT4, PDSS2, H1-4, ZFP36L1, EPHA7, MYD88, TNFAIP3, TPMT, EIF2AK3, FBXW7, CHD7, KMT2C, KMT2D, ADD3, LYN, VPS16, NPIPB5, SLC19A1, KIF15, UGT1A6, NSMCE3, LETM1, EPC2, TTC27, IRF2BP2, POR, ARID5B, MYC, CHD1, TRRAP, MRPL42, HSPE1-MOB4, SLC5A3, SPEN, LOC102723407, MUC5B, AMN1, HNRNPM, PRDM1, COMMD3-BMI1, CDK2, TP53BP1, RECQL4, COMMD3, UBA2, LONP1, FAT1, ERCC6L2, BCORL1, PCBP1, ARMCX4, ARHGDIB, PLCG1, MCL1, UGT1A8, ACTR8, CMTM2, KLF2, MFHAS1, TAS2R46, NFKB2, C1RL, NCAPD2, DDX3X, SHBG, MPEG1, HVCN1, ZMIZ1, TAS2R31, LAMC3, TCF3, ARIH1, NR3C1, TSC22D1, SEL1L3, ZNF608, IMPDH2, USP9X, CD274, CHAF1A, IKZF1, APC, PAG1, SETD5, PREX1, PRPF38B, ZFHX4, KLHL6, CHST2, THSD4, NCOR2, TAF5L, KDM6A, UPF2, MED12, NAA30, TRAF3, HSDL2, SLC29A1, GABRR2, TAF1, KANSL1, KRAS, CRTAP, GORASP1, H2AC11, SH2B3, CSF2RB, EGR1, H2BC11, BORCS8-MEF2B, PDCD1LG2, KLHL14, IKZF3, ZNF292, CARD11, CD79A, ARHGEF1, TOP2B, TPI1, PLCG2, GRIP1, PRKCB, SGK1, TGDS, TAS2R19, IRF4, SLC15A5, NFKBIE, PRKRIP1, STAG3, CCR7, PTPN11, TAFA5, CD28, MORF4L1, ZNF281, ASXL1, PTX4, PIKFYVE, CHD8, CCNL1, MCM9, UBE2O, RNMT, CCR4, KDM4B, TOX, UGT1A1, EXO1, TCF4, PCNT, SET, REXO2, PARP2, MGA, PTPRD, USP7, JAK2, NOP2, S1PR1, PARP8, MBNL1, DHX33, H1-3, CRBN, RB1, PAN3, SLC25A5, H4C4, OSBPL10, ADAR, LTO1, S100B, DDX10, USP5, DIP2C, VPS54, RFTN1, BCL6, FLT3LG, PELI2, ZNRF2, SOCS1, FOXO1, EIF3J, BTG1, CYP2D6, ZFAT, DTX1, UGT1A9, CHD2, NRAS, PCNA, TAF3, SETD2, NT5DC1, TET2, IQUB, CYLD, BCOR, ANKRD6, NAA20, ATF7IP, SIVA1, P2RY8, LOC102724971, BIRC3, SAMHD1, ARID1B, CD58, EPS8, H3C2, SAT2, TENM4, SP140, PRSS1, PPAT, STAT5B, UGT1A10, TBL1XR1, ZCCHC7, DIS3, IL4R, ELP6, SPAG17, TNFRSF1B, OR4C15, H1-2, RHOH, NOTCH3, UGT1A5, GUK1, PCLO, MAP3K2, ROR1, BIRC6, BRF1, FGFR3, CCND1, EMG1, CIITA

Column: 41375_2025_2683_MOESM2_ESM.xlsx-SuppTable17_SNV_InDel_panelseq-Unnamed_9
Genes (450): ERG, ANKRD30A, TNFAIP3, CMTM2, APC, ELP6, RCAN1, MUC16, PTPRD, XBP1, GLE1, CDC50A, CD58, PDSS2, PTPN1, DHX33, ADNP, NR3C2, ITPKB, ZNRF2, BIRC3, MUC19, ROR1, NRAS, STAG3, KMT2A, DDX10, TPI1, PMS2, WBP11, CHD4, NT5C2, SF3B1, ACTR8, B2M, CHD1, TAF11, CD79A, IQUB, MPEG1, GABRR2, KLF2, RB1, EWSR1, SCAF1, MBNL1, CCND1, DNTT, POLG, CDC25B, NOTCH2, FKBP5, LAMC3, SHBG, DIS3, EPHA7, RNF20, TOX, USP7, PTPN6, ACTB, DMD, BTG1, INO80, IL16, DAZAP1, ZNF292, SIVA1, BCAT1, TP53BP1, TAS2R31, LRRC8C, ZC3H12A, RPA1, ART4, JAK2, TP73, PRKDC, COMMD3, DIP2C, LONP1, CYLD, NR3C1, PTPRO, RUNX1, TPMT, ETS1, ZFHX4, TET2, SNRNP70, SGK1, UGGT2, BRCA2, HIVEP1, GRHPR, CHD7, ARID1A, INO80C, SLC25A5, FLNB, CTCF, OR4C15, PTPN11, INIP, EHMT1, TAS2R30, KMT2C, HLA-B, STAT6, ADD3, EP300, PPAT, TCF4, ARPP21, KLHL42, HSPE1, PPIH, PHB2, PTGES3, PCNX2, NOP2, ETV6, NCOR1, UBA2, SLC29A1, ARID5B, DTX1, SLC5A3, ASNS, TAS2R19, EIF3J, GORASP1, EPC2, GNB1, REXO2, CHST2, SETD5, BCORL1, VHL, HMCN2, POLR1E, USP5, LRRC7, PLEKHA5, P2RY8, TRRAP, MED13L, PRPF38B, XPO1, ATM, BRF1, NCAPD2, THSD4, TIMM13, FOXN3, JAK1, STAG2, UQCRC1, LYN, TLN1, TRAF3, NAA30, SOCS1, H2AJ, RICTOR, PTEN, FAT4, SIK2, KRAS, RNMT, CCR4, RPS15, ZFAT, ARHGEF1, BCL6, H1-3, PRKRIP1, TENM4, ATF7IP, EGR2, INTS1, MYC, ERF, GMPPB, BTK, ZMIZ1, JAK3, SLC19A1, CCND3, ARHGDIB, CAD, CIITA, MYD88, ITGBL1, EBF1, TGDS, TNFRSF1B, ARMCX4, CDKN2A, TSC22D1, EPS8, NUDT15, NF1, CD83, PLCG2, IKBKB, CXCR4, JUNB, NFKBIE, POT1, CDK2, UGT1A8, TBL1XR1, POLE3, KDM6A, SAT2, SP140, SAMHD1, TAFA5, PIKFYVE, ARID1B, CHD2, CRTAP, MRPL42, CD70, FAM184A, PLCG1, HNRNPM, PRSS1, PAX5, MUC5B, ELP1, E2F1, MORF4L1, MCM9, C1RL, ANKRD6, S1PR1, BIRC6, ARHGEF11, ZEB2, WAC, NPIPB5, PCNT, MED12, CCNL1, H1-2, FYN, BCL7A, HIP1, UBE2O, MRPS18A, MFHAS1, NAA20, TENT5C, KMT2D, BCL2, CYP2D6, IRF2BP2, GNAI2, ERCC6L2, BCOR, RFTN1, CERS4, CD274, DHX35, PDE2A, PCBP1, OSBPL10, FOXC1, UPF2, LCAT, PAN3, VPS18, PIK3CD, PRPS2, KAT6A, NCAPD3, FLT3LG, STAT3, IKZF1, S100B, POU2F2, WDR83, SH2B3, H2BC5, MAPK1, ZNF281, H1-4, OPA1, CXXC1, DOT1L, DUSP2, NSMCE3, STAT5B, BSN, LAMA3, TNFRSF14, NT5DC1, ARIH1, EIF2AK3, DNMT3A, SETD1B, SRRD, DERA, GUK1, POR, PSMG4, ERP27, IGLL5, PCLO, VPS16, PREX1, DDX3X, NFKB2, TRAF2, BRAF, YJU2B, SLC15A5, MECOM, MAGOHB, PAG1, SEL1L3, PTX4, PARP8, PSMD6, ZNF217, TAF5L, MTOR, CD28, SMARCA4, SPEN, ZFP36L2, CREBBP, UGT1A4, KIT, MSH2, FGFR3, KLRG2, ZNF608, RYR2, PRDM1, AFF1, NFKBIZ, GAPDH, TTC27, H2BC11, UBR5, MCL1, DHODH, RHOH, NOTCH1, TOP2B, LARP4B, KIF15, CMIP, CARD11, FPGS, DNAH2, FBXW7, KLHL6, NOTCH3, IDH2, CCR7, USP9X, MGA, FOXO1, VPS54, GRIP1, PDCD1LG2, BCL11B, EMG1, PCNA, NFKBIA, CSF2RB, SUSD2, ZMYM3, RECQL4, EXD3, LTO1, UNC45A, COMMD3-BMI1, H4C16, CHD8, ZCCHC7, INPP5D, KANSL1, KTI12, TAF1, SAG, TLDC2, CHAF1A, AMN1, IRF4, DIP2A, MSH6, TLR2, GNAS, EFL1, NSD2, ANO8, TP53, H1-5, SIN3A, IKZF3, ADAR, YBX1, SETD2, TAF3, TCF3, SPTAN1, NCOR2, HSDL2, IL10RA, DPYD, FAT1, SPAG17, DIMT1, PLEKHG5, SRSF3, MAP3K2, PRKCB, KCNE1, TAS2R46, CNOT4, IRF8, FAS, HMGB1, CDKN2B, IKZF2, SET, LETM1, AEBP2, PPA2, NRIP1, ZFP36L1, TYRO3, CRBN, HVCN1, EGR1, PELI2, PARP2, IL4R, EZH2, KLHL14, EXO1, IMPDH2, H2AC11, KDM4B, ASXL1
